Paper: PMC9597676
Gene lists read by software from the paper's tables and supplementary files (Rummagene). Names were converted to human gene symbols, whatever the organism studied; row order is not kept.

Column: Table_2.DOCX-0-Gene
Caption: were performed as described (Wang et al., 2020). The primer sequences are shown in **Supplementary Table 2**  Click here for additional data file
Genes (7): PCK2 TLR4 IL6 TJP1 GCG SLC5A1 SLC2A2
